Source: Rummagene, which extracts columns of genes from supplementary tables. Genes are given as human symbols even where the study used another organism, and not in the table's order.

Genes (1555): A4GALT, A4GNT, AANAT, AARS2, ABCA12, ABCC8, ABL1, ABRAXAS1, ACADM, ACAT2, ACKR2, ACOT12, ACOT7, ACSBG2, ACSF3, ACSL1, ACSL5, ACSM1, ACSM4, ACTN2, ACVR2A, ADAMTS12, ADAMTS13, ADCY1, ADCY4, ADCY9, ADCYAP1, ADD1, ADD3, ADGRE2, ADH7, ADIPOR1, ADK, ADNP, ADORA1, ADORA2A, ADORA2B, ADORA3, ADRA1B, ADRB1, ADSL, AFDN, AFF3, AFP, AGA, AGER, AGO3, AGT, AGXT2, AHR, AHSG, AIF1, AIPL1, AJAP1, AJUBA, AKR1C3, AKR7A2, AKT1, AKT2, ALDH1A3, ALDH3A2, ALKBH4, ALOX15B, ALOX5, ALOXE3, AMPD2, AMPD3, AMY2A, ANAPC1, ANAPC4, ANG, ANGPT1, ANGPT2, ANK2, ANK3, ANKRD2, ANO6, ANO7, ANP32E, ANXA1, ANXA7, AP2M1, APBA1, APBB1, APC, APCS, APEX1, APOA1, APOA4, APOA5, APOBEC1, APOBR, APOE, APP, AR, ARFGAP2, ARG1, ARG2, ARHGAP35, ARHGEF10, ARHGEF15, ARL6IP5, ARNT, ARPIN, ARRB1, ARRB2, ARSB, ASPM, ASPSCR1, ASS1, ATAD1, ATF4, ATG5, ATG7, ATIC, ATM, ATOX1, ATP12A, ATP2B4, ATP4A, ATP5F1D, ATP5PF, ATP6AP1, ATP6V0C, ATP6V0D1, ATP6V1G2, ATP7A, AURKB, AVIL, AVPR1B, AXIN2, AXL, AZU1, B2M, B4GALT6, BAG3, BAIAP2, BATF, BAX, BBC3, BBS12, BBS2, BCL10, BCL11B, BCL2, BCL2L1, BCL2L12, BCL6, BCR, BDH2, BDNF, BEST3, BET1, BGLAP, BIN1, BIN3, BIRC2, BIRC7, BMP15, BMP5, BMP6, BMP7, BMPR2, BOK, BRAF, BRCA1, BRCA2, BRD7, BRINP1, BST1, BSX, BTG2, BTG3, BTLA, BTN3A2, BTRC, BUB1, C1QA, C1QTNF12, C1QTNF2, C1QTNF3, C2CD3, C2CD4A, C4B, C5AR2, CA6, CABP1, CABYR, CACNA1F, CACNA2D4, CACNG3, CACNG4, CALHM1, CALM3, CAMK2B, CANT1, CAPG, CAPN2, CAPN3, CARD14, CARM1, CARMIL2, CASC3, CASP3, CASP8, CASP9, CASQ1, CAV2, CAV3, CAVIN3, CBL, CBY1, CCAR2, CCDC125, CCDC14, CCDC91, CCL13, CCL17, CCL19, CCL5, CCL7, CCN3, CCNB1, CCNB1IP1, CCNE2, CCNH, CCNL1, CCR2, CCR3, CCR6, CCSAP, CCT3, CD109, CD177, CD226, CD247, CD274, CD300LF, CD320, CD47, CD55, CD80, CD81, CD83, CD86, CDC20, CDC42EP1, CDC42EP3, CDC6, CDC7, CDK5RAP3, CDKL3, CDKN2B, CDKN2C, CDKN2D, CDKN3, CDS1, CDSN, CDT1, CDX4, CEACAM1, CEACAM6, CEBPG, CELA1, CENPA, CENPF, CENPS, CENPX, CEP120, CEP250, CER1, CGA, CHD1, CHEK2, CHML, CHMP2A, CHMP4C, CHMP5, CHRM1, CHRM4, CHRNA3, CHRNA6, CHRNA7, CHRNB2, CHRNG, CHST11, CHST15, CHST3, CIB1, CIBAR1, CISH, CIT, CITED1, CKAP4, CLASP1, CLASP2, CLCN1, CLDN16, CLEC12B, CLIC2, CLIP3, CLPTM1, CLU, CMA1, CMTM3, CNR2, CNTRL, COL4A1, COL6A2, COL6A3, COMP, COPS8, COX8A, COXFA4, CPAP, CPEB4, CPLX4, CR1, CRB1, CRB3, CREB1, CRH, CRHR1, CRK, CRLF3, CRP, CRY2, CRYAA, CRYAB, CRYGS, CSF1R, CSF3, CSNK1A1L, CSNK1E, CSNK2A1, CSNK2A2, CSPG5, CSPP1, CST2, CSTB, CT45A3, CTBP2, CTDP1, CTHRC1, CTLA4, CTNNB1, CTNS, CUEDC2, CUL3, CUL9, CUX2, CX3CL1, CXCL9, CYBA, CYBB, CYFIP1, CYLD, CYP11B1, CYP19A1, CYP1A2, CYP27A1, CYP4F12, CYP7B1, DAB2IP, DACT1, DAD1, DAG1, DAXX, DAZAP1, DCANP1, DCDC1, DCLRE1B, DCPS, DCTD, DCTN3, DDI2, DDIT3, DDR2, DDX11, DDX20, DDX25, DDX41, DDX5, DEFA1B, DEFA3, DEFB118, DEGS2, DGAT2, DGKA, DGKB, DHCR7, DHFR, DHX36, DIAPH1, DIO3, DKK1, DKK3, DLG1, DLG2, DLG4, DLL4, DLX2, DMC1, DMP1, DMRT2, DMRT3, DMTN, DNAAF11, DNAJA1, DNAJB2, DNAJC18, DNAJC19, DNAJC30, DNM2, DNMT3A, DNMT3B, DOCK10, DPP4, DPPA3, DPYSL3, DRD1, DRG1, DROSHA, DSC1, DTX1, DUSP1, DUSP18, DUSP5, DUSP6, DUSP9, DVL1, DYNC2LI1, DYNLL1, DYRK1A, EARS2, EBP, ECI1, ECSCR, EDA, EDN1, EDN2, EDN3, EFNA1, EFNA5, EFNB1, EGF, EGFR, EGLN3, EHD1, EIF2AK2, EIF2AK3, EIF3M, EIF4E, EIF4G2, ELANE, ELOVL5, EMC1, EME2, EMILIN1, EMX1, EN1, EPAS1, EPHA2, EPHA3, EPHB1, EPHB3, EPO, EPS8, EPX, ERBB2, ERCC1, ERCC2, ERCC5, ERCC6, ERGIC1, ERLIN2, ERRFI1, ESCO2, ESPNL, ESR1, ETF1, EVL, EVPL, EXOC2, EXOC6, EXOSC5, EXOSC8, EYA4, EZH2, F12, F2R, F5, FABP1, FABP4, FBN1, FBXL7, FBXW11, FBXW7, FCGR2B, FCN1, FCRL1, FDPS, FETUB, FGB, FGF10, FGF2, FGF21, FGF23, FGF8, FGF9, FGFR1, FGFR2, FHL2, FKBP4, FLCN, FLNA, FLOT2, FLRT1, FMN1, FMO1, FMR1, FOLR1, FOS, FOXC1, FOXC2, FOXD1, FOXE1, FOXJ1, FOXL2, FOXM1, FOXO3, FOXP1, FOXP2, FOXP3, FOXRED2, FRS2, FSCN1, FSHB, FTO, FUCA2, FUS, FYN, FZD10, FZD7, G6PD, GAB3, GABARAP, GABARAPL1, GABRB3, GABRG3, GABRQ, GABRR1, GAPDH, GAS6, GATA1, GATA2, GATA3, GATA6, GATC, GBP5, GBX2, GCC2, GCG, GCLC, GCLM, GCNT1, GDAP2, GDF7, GDI1, GDNF, GET3, GET4, GFAP, GFRAL, GGT1, GHR, GHRL, GHSR, GID8, GIP, GIPR, GIT1, GJA1, GLB1, GLG1, GLI1, GLI2, GLI3, GLIPR2, GNA12, GNA13, GNAI2, GNAI3, GNGT1, GNL3, GNL3L, GNMT, GOLGA4, GOLGA8B, GPD1L, GPER1, GPLD1, GPR45, GPR78, GPRC5B, GPSM2, GPX2, GRB10, GRB2, GREM1, GREM2, GRIN1, GRIN3A, GRM4, GRPEL2, GSC, GSK3B, GSN, GSTA1, GSTP1, GSTT2, GTF2A1, GTF2B, GTPBP4, GZMB, H1-0, H1-3, H1-4, H1-8, H2AX, H2BC18, H4C1, HAMP, HAND2, HAPLN1, HAT1, HAVCR2, HAX1, HBA1, HCFC1, HCN1, HDAC1, HDAC4, HDGFL3, HES2, HES4, HEY2, HHAT, HIF1A, HLA-C, HLA-DQA2, HLA-DRB4, HLA-DRB5, HMGB1, HMGCR, HMGCS1, HMGN3, HMOX1, HNRNPA2B1, HNRNPC, HNRNPH1, HNRNPM, HOGA1, HOMER3, HOXA5, HOXA9, HOXB2, HOXD4, HOXD9, HPSE, HRAS, HRH1, HS3ST5, HSF1, HSP90AA1, HSP90AB1, HSPA1L, HSPA2, HSPA8, HSPB8, HSPBP1, HSPD1, HTR1B, HTR2B, HTRA2, HTT, HUS1, HYAL1, ICMT, ICOSLG, ID2, ID3, IDH2, IDO2, IFITM3, IFNA13, IFNA2, IFNB1, IFNG, IFT20, IFT27, IFT74, IGF1, IGF2BP1, IGF2BP3, IGFBP2, IKBKG, IL10, IL12B, IL13, IL17F, IL18, IL18R1, IL18RAP, IL1B, IL21, IL23A, IL23R, IL33, IL33R, IL4, IL4R, IL6, IL7, IL9, IMPA1, INCENP, INHBB, INPP5D, INPP5J, INS, INSIG1, INSIG2, INSL3, INSR, INTS10, IPO7, IQGAP3, IQSEC2, IRAG2, IREB2, IRF7, IRS1, ISL1, ITGA2, ITGA3, ITGAM, ITGB1, ITPKB, ITPR3, IVNS1ABP, IZUMO1, JAK3, JDP2, JMY, JPH1, JUN, JUNB, KANK1, KANK3, KAT7, KATNA1, KCNA1, KCNB1, KCNC2, KCNG2, KCNH2, KCNIP3, KCNJ11, KCNJ2, KCNMB1, KDF1, KDM1A, KDM4A, KDM5B, KDM6B, KGD4, KHDRBS1, KIF25, KIF9, KLF15, KLHL1, KLHL22, KLHL25, KLK7, KMT5A, KPNA3, KPNA7, KRT1, KRT19, KRT32, KRTAP19-4, L1CAM, L3MBTL1, LAMA5, LAMTOR5, LARP1, LATS2, LBH, LCE3A, LCN2, LDLR, LDLRAP1, LEFTY1, LEP, LGALS1, LGALS3, LGALS9, LHCGR, LIF, LILRA2, LILRB4, LIMA1, LINGO1, LIPG, LIPH, LMAN1, LMNA, LMOD3, LOC102724197, LOXL2, LOXL3, LPAR1, LRP1, LRP4, LRP6, LRPAP1, LRRC32, LRRC8E, LRRK2, LRRTM2, LSM6, LYN, LYPLA2, M1AP, MACROH2A1, MAD2L2, MAGOH, MALT1, MAN1A2, MAN2A1, MAP1B, MAP2, MAP2K5, MAP3K2, MAPK14, MAPK7, MAPK8IP3, MARK2, MARK4, MAT1A, MAVS, MBD3, MCHR1, MDFIC, MDGA1, MDM2, MECP2, MEF2C, MEGF11, MEIS1, METTL21C, MGARP, MID1IP1, MLLT3, MLLT6, MLYCD, MMP14, MNT, MOSMO, MPHOSPH8, MPO, MPP4, MRI1, MRPL27, MRPL55, MRPS18B, MRPS22, MRPS24, MRPS33, MSH5, MSX1, MSX2, MT1A, MTF2, MTG1, MTM1, MTOR, MTSS1, MUC16, MUC20, MUC6, MUL1, MYB, MYBBP1A, MYC, MYF5, MYH7, MYL4, MYO1C, MYOC, MYOCD, NACC2, NADK2, NAGLU, NANOS3, NAP1L1, NBN, NCF1, NCKAP1, NCKAP1L, NCOA6, NCS1, NDC80, NDNF, NDP, NDST2, NDUFA11, NDUFAF1, NDUFAF2, NDUFB1, NDUFC1, NECTIN3, NEDD4L, NELL1, NETO1, NEUROG1, NFE2L1, NFE2L2, NGEF, NHERF1, NIPAL1, NKAIN4, NKX2-2, NLGN1, NLGN3, NME1, NMU, NNT, NODAL, NOG, NOL9, NOS1, NOTCH1, NOTCH2, NOX1, NPM1, NPM2, NPNT, NPPC, NPY5R, NR5A1, NRAS, NRBF2, NRIP1, NRP1, NSD2, NSMF, NSUN3, NTF3, NTNG1, NTRK3, NTSR1, NUBP1, NUCKS1, NUDT1, NUDT18, NUDT19, NUDT6, NUF2, NUMB, NUP107, NUP160, NUP188, NUP214, NUP42, NUP54, NUPR1, NXF2, OAZ1, ODAD1, OFD1, OGDHL, OPRK1, OR10P1, OR2M3, OR6K6, ORC5, OS9, OSBPL8, OSM, OSR1, OSTN, OTULIN, OTX2, OVOL2, P2RX1, P2RX3, P2RX7, P2RY1, P2RY12, P2RY4, PABIR1, PADI2, PAFAH1B1, PAK1, PAQR7, PARK7, PARL, PARN, PARPBP, PARVB, PASK, PATL1, PAX2, PAX5, PAX6, PAXBP1, PAXIP1, PBRM1, PCBD1, PCBP1, PCCA, PCLO, PCSK5, PDCD1, PDE4B, PDE6B, PDE8A, PDE9A, PDGFA, PDGFB, PDIA3, PDK2, PDK3, PDK4, PDPN, PEBP1, PECAM1, PERM1, PES1, PF4, PFKFB1, PFKM, PGLYRP1, PGLYRP2, PGR, PHACTR3, PHACTR4, PHF1, PHF2, PHF23, PHF8, PHGDH, PHKG2, PHLDB1, PHLDB2, PHPT1, PIDD1, PIGG, PIK3CD, PIK3R1, PIK3R4, PIK3R5, PIK3R6, PIM1, PIN1, PINK1, PIP4K2B, PITPNM1, PITX2, PITX3, PKD2, PKIG, PKP2, PLA2G10, PLA2G1B, PLA2G4F, PLA2G5, PLA2G6, PLA2G7, PLAGL1, PLCB1, PLCD4, PLCE1, PLCG2, PLEK, PLEKHF1, PLK1, PLK2, PLK3, PLN, PLP1, PLSCR1, PLSCR5, PODXL, POLG2, POLR2I, POLR2L, POLR3C, POMC, PON3, POP5, POR, POU3F4, POU4F1, PPARG, PPARGC1A, PPFIA3, PPHLN1, PPP1R13B, PPP1R2, PPP1R37, PPP1R3B, PPP1R3C, PPP3CC, PPP4R2, PPP6R3, PPT1, PRDM1, PRDX3, PRDX4, PRICKLE1, PRKAA1, PRKAA2, PRKAG3, PRKAR2B, PRKCA, PRKCB, PRKCE, PRKCH, PRKCQ, PRKCZ, PRKD1, PRKD2, PRKG1, PRKN, PRLR, PRMT1, PROC, PROX1, PRPF19, PSEN1, PSENEN, PSMA1, PSMA2, PSMA3, PSMA8, PSMB2, PSMC3, PSMD1, PSMD10, PSMD3, PSMD6, PSMD7, PSMD8, PSMD9, PSME1, PTBP1, PTCH1, PTCH2, PTEN, PTGES3, PTH, PTH1R, PTK2, PTK2B, PTK7, PTN, PTPN2, PTPN22, PTPRB, PTPRK, PTPRT, PTX3, PURA, PXN, PYCARD, PYCR3, RAB11A, RAB1A, RAB20, RAB23, RAB27A, RAB29, RAB3B, RAB7A, RAC1, RACK1, RAMP3, RASL11B, RBBP8, RBCK1, RBM15, RBM15B, RBM22, RBMY1J, RBP1, RBPJ, RCC2, RDH10, RDH11, RDX, RELB, RFLNB, RFPL1, RFX2, RGN, RGS14, RGS4, RGS9, RHAG, RHOA, RHOG, RHOT1, RINL, RIPK3, RIPOR2, RIPPLY1, RLN3, RNF112, RNF113B, RNF139, RNF144B, RNF180, RNF207, RNF26, RNF5, ROBO1, RORA, RPF2, RPL15, RPL26, RPL27A, RPL30, RPL34, RPLP0, RPS3, RPUSD2, RRAGA, RTEL1, RTN4, RTN4R, RTN4RL1, RYR2, RYR3, S100A1, S100B, S1PR1, SALL1, SAMM50, SAP30L, SAR1A, SAV1, SCAMP5, SCARA3, SCARB1, SCARB2, SCD, SCGB2A1, SCN10A, SCN5A, SCN7A, SCO1, SCP2, SCUBE3, SDC4, SDCCAG8, SDF2, SELENOM, SELENOS, SEMA3A, SEMA3D, SEMA4B, SEMA4D, SEMA6C, SENP1, SERPINA12, SERPINB3, SERPINB5, SERPINB9, SERPINC1, SERPINE1, SERPINE2, SETD3, SETDB1, SF3A3, SFN, SFRP1, SFRP2, SGMS1, SH3PXD2B, SHH, SHISA7, SHLD2, SHLD3, SHMT1, SHOC2, SIN3A, SIRPA, SIRT1, SIX1, SIX4, SKIL, SLC17A8, SLC1A1, SLC25A12, SLC25A31, SLC26A5, SLC26A7, SLC27A2, SLC27A4, SLC27A6, SLC2A6, SLC2A8, SLC30A1, SLC35A3, SLC36A4, SLC38A2, SLC3A1, SLC45A3, SLC46A2, SLC52A3, SLC7A2, SLC7A8, SLC8A1, SLC9A1, SLIT2, SMAD2, SMAD3, SMAD4, SMC1B, SMC2, SMN1, SMO, SMPD1, SMYD1, SNAI2, SNCA, SNCAIP, SNED1, SNRNP27, SNRNP70, SOCS3, SOCS6, SOD1, SOD2, SPART, SPATA2, SPI1, SPINK5, SPINT1, SPN, SPOCK2, SPP1, SPPL3, SRC, SRD5A1, SRF, SRGN, SRI, SRPX2, SRSF1, SRSF5, ST8SIA1, STAB2, STAC, STAR, STAT1, STAT3, STIP1, STK25, STK26, STK39, STX11, STX5, STX7, STXBP2, SUCNR1, SULT2A1, SUMO1, SUPT4H1, SV2C, SWAP70, SYNJ1, SYNJ2BP, SYT1, SYTL2, SZT2, TAB2, TACR3, TADA2A, TAF1D, TAFA3, TBC1D10B, TBC1D2, TBCD, TBL2, TBX1, TBX3, TCP1, TECR, TEK, TENM4, TENT4A, TESC, TET1, TFAP2A, TFCP2L1, TFG, TFIP11, TFR2, TGFB1, TGFB2, TGFB3, TGFBR2, TGFBR3, THBD, THBS1, THEM5, THNSL2, THOC1, THRSP, TICAM1, TIFAB, TIMM29, TLN1, TLR5, TLR7, TLR8, TMEM115, TMEM131L, TMEM161A, TMEM178A, TMEM201, TMIGD2, TMOD1, TMOD2, TNC, TNF, TNFAIP3, TNFRSF13B, TNFRSF21, TNFRSF4, TNFSF11, TNIK, TNKS2, TNMD, TNPO3, TOLLIP, TOMM20, TOPORS, TP63, TPT1, TRAK2, TRAPPC5, TREM2, TRERF1, TREX1, TRIB3, TRIM11, TRIM37, TRIM38, TRIM6, TRIM9, TRPC3, TRPM4, TRPV1, TRPV2, TRPV4, TSPO, TSPYL4, TTC21A, TTL, TUB, TUSC3, TWIST1, TWSG1, TXNRD1, TXNRD2, TYROBP, UBA52, UBE2D3, UBE2J2, UBE2V2, UBQLN2, UBXN2B, UCN, UCN3, UGP2, ULBP3, UMOD, UNC13A, UNC13D, UNG, UQCC2, USF2, USP19, USP33, VAMP1, VAMP3, VAPB, VASH1, VAV3, VCAN, VEGFB, VEGFC, VEPH1, VNN1, VPS11, VPS37D, VSTM2L, VWC2, WASHC2A, WDFY3, WDR36, WDR43, WDR62, WHRN, WIPF2, WNK1, WNK4, WNT1, WNT10B, WNT11, WNT16, WNT2, WNT3A, WNT4, WNT5B, WNT7B, WNT9A, WNT9B, WRAP73, WT1, WTIP, XCL1, XRCC2, YBX3, YIPF6, YWHAE, YWHAQ, YWHAZ, ZAN, ZBTB1, ZC3H8, ZDHHC19, ZFP36L1, ZFYVE26, ZFYVE27, ZMYND11, ZNF143, ZNF274, ZNF675, ZSWIM7
Column: bt-30-1-98-supple2.xlsx-GO_BP-Unnamed_61

Genes (1536): AAAS, AADAT, AAK1, ABAT, ABCB4, ABCD2, ABCD3, ABCG1, ABHD2, ABI3BP, ABL1, ABL2, ABRAXAS2, ACD, ACO1, ACOT12, ACP5, ACSF2, ACSF3, ACTB, ACTL6A, ACTN2, ADAM17, ADAM22, ADAMTS14, ADAMTS7, ADAMTS9, ADCY1, ADCY2, ADCY3, ADCY5, ADCY7, ADCY8, ADCYAP1, ADGRA2, ADGRL1, ADIPOQ, ADIPOR2, ADM, ADORA2A, ADRA1A, ADRA2A, ADRB2, AGAP2, AGER, AGO4, AGPAT2, AGR2, AGRP, AGTR1, AGTR2, AHCYL1, AHSG, AIDA, AKAP13, AKAP8L, AKIRIN1, AKR1C2, AKR1C3, AKT1, ALAD, ALDH3B1, ALDOA, ALOX12B, ALOX15, ALOXE3, ALX4, AMACR, AMFR, AMOTL1, ANAPC2, ANG, ANGPTL4, ANKRD27, ANKRD6, ANXA1, ANXA11, ANXA2, ANXA8, AP1S1, AP2A1, AP2S1, AP3B1, AP3D1, APBA2, APC, APLF, APOA1, APOA4, APOA5, APOBEC3C, APOBEC3H, APOC1, APOC2, APOC3, APOD, APOE, APP, AR, ARAF, ARF4, ARFGEF1, ARG1, ARG2, ARHGAP35, ARHGAP5, ARHGDIA, ARHGEF19, ARHGEF2, ARID1A, ARL2BP, ARL6IP1, ARRB1, ARRB2, ASAH2B, ASPN, ASS1, ATAD1, ATAD5, ATF4, ATG101, ATG2A, ATIC, ATM, ATP11C, ATP1A2, ATP1A4, ATP4B, ATP5F1E, ATP5MG, ATP6V0A1, ATP6V1C1, ATP6V1G3, AURKA, AVPR1A, AVPR2, B2M, B3GLCT, B3GNT2, B3GNT5, B4GALT1, B4GALT5, BAIAP2L1, BAMBI, BAX, BBS2, BBS4, BCAS3, BCL2, BCL2A1, BCL3, BECN1, BGLAP, BHLHE41, BIRC2, BLOC1S2, BMP1, BMP10, BMP2, BMP4, BMP5, BMP6, BMP7, BMP8A, BMPR1A, BMPR2, BNIP3L, BOD1, BOK, BOLL, BRAF, BRCA1, BRCA2, BRCC3, BRK1, BTK, BTN2A2, BTN3A1, BUB1B, C12orf57, C1QBP, C1QL1, C1QTNF12, C1QTNF2, C2CD5, CACNA1S, CACNG2, CACNG3, CAD, CALCA, CAMSAP2, CAPN2, CAPZA1, CASK, CASP1, CASP6, CASQ1, CASQ2, CAV1, CAV3, CBL, CCDC3, CCDC47, CCDC88A, CCL14, CCL18, CCL19, CCL3, CCL5, CCL8, CCN2, CCNB1, CCNO, CCR7, CCSAP, CCT8, CD19, CD2, CD209, CD22, CD226, CD244, CD300A, CD300LF, CD36, CD58, CD80, CD81, CD86, CDC20, CDC37, CDC42EP4, CDC42EP5, CDC45, CDH1, CDHR1, CDK5RAP1, CDKL3, CDKN1B, CDKN2D, CEACAM5, CEBPA, CEBPB, CEBPG, CENPC, CENPV, CENPW, CEP43, CGAS, CGB1, CHD5, CHEK1, CHEK2, CHFR, CHMP1A, CHMP4B, CHMP6, CHN1, CHN2, CHP1, CHRM2, CHRM5, CHRNA7, CHRNB2, CHST11, CHST15, CHSY1, CKB, CLASP2, CLCN2, CLCN3, CLDN16, CLDN18, CLIP3, CLNS1A, CLYBL, CMKLR1, CNIH3, CNNM4, CNOT1, CNOT11, CNOT3, CNOT6, CNOT7, CNOT9, CNP, CNTF, CNTROB, COL18A1, COL1A1, COL4A1, COL4A2, COL7A1, COMT, COQ2, CORO1B, CORO1C, COX16, COX7B, CPAP, CPE, CPQ, CPS1, CPSF1, CPSF2, CPSF4, CPT1A, CRABP2, CREB1, CREB3, CRHBP, CRHR1, CRK, CRKL, CRTC1, CRYAB, CRYBA1, CSF2, CSF3R, CSK, CSNK1G1, CSNK2A1, CSNK2A2, CSPG5, CST11, CST3, CT45A5, CTCF, CTHRC1, CTLA4, CTNNA2, CTNNB1, CTSH, CTSS, CTTN, CTTNBP2NL, CUBN, CUL3, CWC22, CXCL12, CXCL13, CXCL14, CXCL9, CXCR2, CXCR4, CYBA, CYBB, CYFIP1, CYLD, CYP11B2, CYP24A1, CYP26B1, CYP26C1, CYP27B1, CYP2A6, CYP2S1, CYP2U1, CYP4F2, CYP4F8, CYRIB, DAAM1, DAB2IP, DBF4, DBN1, DCP2, DDC, DDR1, DDX5, DEFA4, DEFB103B, DEFB126, DERL2, DGAT1, DGKB, DGKI, DHDDS, DHRS7B, DHX58, DHX9, DIMT1, DIO1, DIO2, DISP3, DKC1, DKK2, DKKL1, DLG1, DLG3, DLL1, DLL3, DLX1, DLX3, DMAC2L, DMD, DMRTA2, DNAJA3, DNAJC15, DNMT3B, DOCK11, DPM3, DR1, DRC2, DRD2, DSC2, DUSP1, DUSP10, DUSP14, DUSP21, DUSP3, DUSP6, DUSP7, DVL1, DYNC2I2, DYSF, E2F7, ECE1, ECT2, EDAR, EDEM3, EDN1, EDN2, EDNRA, EDNRB, EEF2, EFHC1, EFNA1, EFNB2, EGFR, EGLN1, EGR1, EGR3, EIF2AK3, EIF2AK4, EIF3E, EIF4EBP1, EIF4EBP2, ELANE, ELAVL1, ELN, ELOVL3, ELOVL5, ELP2, EMB, EMP2, EMX2, ENG, ENPP1, ENTR1, ENY2, EP300, EPB41L3, EPB41L5, EPHA1, EPHA2, EPHA4, EPHB2, EPHB4, ERBB4, ERBIN, ERCC1, ERCC2, EREG, ERFE, ERN1, ERP29, ERP44, ESPL1, ESR1, ETS1, EYA1, EYS, EZH2, EZR, F13A1, F2, F2R, F2RL1, F7, FABP1, FABP3, FADD, FAF1, FAM107A, FAM168A, FANCA, FANCC, FBN2, FBXL16, FBXL7, FBXO5, FCER1G, FCN2, FCRL3, FCSK, FECH, FERMT3, FEZF1, FGF1, FGF10, FGF12, FGF13, FGF20, FGF21, FGF9, FGFBP3, FGFR1, FGG, FHL1, FHL2, FIS1, FKBP4, FLCN, FLNA, FLOT2, FLRT2, FLT1, FLT3LG, FLVCR1, FMN1, FMO2, FMR1, FOSB, FOXC2, FOXD1, FOXE3, FOXF1, FOXJ1, FOXN4, FOXO1, FOXO3, FOXP3, FRS2, FRZB, FSHB, FTMT, FUNDC1, FUS, FXN, FXYD2, FZD10, FZD4, FZD5, GABARAPL2, GABRR1, GABRR2, GAK, GALR1, GALR2, GAS6, GATA1, GATA2, GATA3, GATA5, GBA1, GBP1, GCG, GCK, GCLC, GCLM, GCNT4, GDF11, GDF3, GDF5, GDF7, GDNF, GFAP, GGA1, GGA3, GGT1, GHRL, GHSR, GIP, GJB6, GJD4, GLI2, GLI3, GLIPR1, GLP1R, GLRB, GLRX, GLUD1, GM2A, GNAI2, GNAO1, GNAS, GNG2, GNL3L, GNRH1, GOLT1A, GOPC, GOSR2, GOT1, GPAM, GPC3, GPD1, GPER1, GPI, GPIHBP1, GPNMB, GPR119, GPR174, GPR55, GPX1, GRAMD2A, GRAMD4, GRB14, GRHL1, GRHPR, GRIK5, GRIN2A, GRIN2B, GRIN3A, GRIP1, GSK3B, GSTA2, GSTK1, GSTM2, GSTO2, GSTZ1, GTF2A2, GTF2E1, GUCA1A, GUCA1C, GUCY1A1, H1-4, H1-5, H2BC5, H4C16, H4C4, HAAO, HAMP, HAND1, HAND2, HAPLN3, HARS2, HBA2, HBZ, HDAC4, HECW1, HECW2, HERPUD1, HES6, HEXIM2, HEYL, HFE, HHIP, HIF1A, HIP1, HIPK2, HLA-A, HLA-DMB, HLA-DQB1, HLA-DRB5, HLA-E, HMGB1, HMGCR, HMGCS2, HMOX1, HNF1B, HNRNPA0, HNRNPA1, HNRNPD, HNRNPU, HOMER2, HOXA10, HOXA3, HOXB3, HOXD10, HOXD9, HPGDS, HPSE, HRAS, HRG, HRH2, HRH3, HS2ST1, HS6ST2, HSF1, HSPA1A, HSPA2, HSPA5, HTATIP2, HTR2A, HTT, HUS1, HYAL3, ICOS, ICOSLG, ID3, IDH3A, IDO1, IFI16, IFITM5, IFNA14, IFNA4, IFNG, IFNL1, IFNW1, IFRD1, IFT122, IFT140, IGF1, IGF2, IGF2BP2, IGF2BP3, IHH, IL10, IL13RA2, IL15, IL20, IL23A, IL24, IL2RA, IL4R, IL6, IL7R, ILF3, ILK, IMPA2, INHBA, INHBB, INO80C, INPP5K, INS, INSR, IPO7, IQCF1, IRAK3, IRF1, IRX2, ITGAM, ITGAV, ITGB1BP1, ITGB2, JAG1, JAK2, JAK3, JARID2, JPH2, JUN, JUP, KANK1, KANSL1L, KAT2A, KAT7, KCNIP2, KCNJ2, KCNJ3, KCNMB1, KDELR1, KDM1A, KDM5D, KDM6A, KDM7A, KDR, KERA, KHDRBS1, KIF22, KIF4B, KIF9, KLF4, KLHDC8B, KLHL40, KLHL41, KMO, KMT2A, KMT2B, KPNA4, KPTN, KRT1, KRT33A, KRT6A, KRTAP19-5, LAG3, LAMA1, LAMB2, LAMP1, LARP1, LBP, LCE3B, LCMT1, LEAP2, LEF1, LEP, LGALS3, LGALS9, LHX1, LHX6, LILRB1, LILRB3, LILRB4, LIPC, LLPH, LMOD1, LOX, LOXL2, LRP1, LRP4, LRP6, LRRC15, LRRK1, LRRK2, LSS, LY9, LYN, LYZL6, LZTS2, MACF1, MACROD1, MACROH2A1, MAD1L1, MAD2L2, MAGEA2B, MAGEA3, MAGI2, MAGOH, MAL, MAML1, MAN2A1, MAP2, MAP2K5, MAP3K4, MAP4, MAP4K4, MAP6D1, MAP9, MAPK1, MAPK10, MAPK15, MAPK3, MAPK8IP2, MAPKAPK5, MAPRE1, MBTPS2, MC3R, MCF2L2, MCMDC2, MCOLN2, MDFI, ME1, MECP2, MED1, MEF2A, MEF2D, MEGF10, MEGF8, MESP2, MET, MFHAS1, MFSD2B, MINK1, MKKS, MMP12, MORC2, MPC2, MPV17, MRI1, MRPL11, MRPL35, MRPL42, MRPL47, MRPS15, MSGN1, MSL1, MSTN, MSX2, MT-CO2, MT1B, MT3, MT4, MTERF1, MTERF4, MTFMT, MTFR1L, MTHFD1, MTMR4, MTMR9, MTOR, MTREX, MUC15, MUL1, MX2, MYB, MYBL1, MYBPC3, MYD88, MYF6, MYH6, MYH8, MYL6, MYO1C, MYO1E, MYOC, MYOCD, MYOD1, MYOF, MYOG, MYOM1, NABP2, NAF1, NAP1L1, NAP1L2, NCAPD3, NCAPH2, NCBP1, NCBP2, NCKAP1L, NDFIP2, NDRG4, NDST1, NDUFA5, NDUFAF5, NDUFB2, NDUFC2, NEBL, NECAB2, NECTIN1, NEDD4, NEFL, NEIL2, NEK2, NEK6, NEUROD1, NF1, NFE2L2, NFKBID, NIBAN1, NIPBL, NKX2-1, NLK, NME2, NMT1, NMT2, NMU, NNMT, NOB1, NOCT, NOG, NOS2, NPAS4, NPC1, NPHP4, NPNT, NPRL2, NPSR1, NPTN, NPY2R, NPY5R, NQO1, NR0B1, NR0B2, NR1H4, NR4A1, NR4A3, NRARP, NRG3, NRP1, NRP2, NSD2, NSD3, NSUN6, NTHL1, NTRK2, NTRK3, NUDT12, NUDT5, NUMA1, NUP188, NUP37, NUP54, NUP62, NUPR1, NUS1, OAZ2, OAZ3, OC90, OMA1, OPN1MW2, OPRD1, OPRL1, OR10AD1, OR13F1, OR2T12, OR2Y1, OR56A4, OR56A5, OR6N1, ORC6, OSCAR, OSR1, OSTN, OTOG, OTUD3, OTX1, OVOL1, OXSR1, P2RX3, P2RX4, P2RX7, PABIR1, PAFAH1B1, PAIP2, PARK7, PARP1, PASK, PAX2, PAX5, PAX6, PAX7, PAX8, PCBP2, PCCB, PCDH1, PCDHGA3, PCIF1, PCK1, PCNA, PCSK9, PCYOX1, PDCD10, PDCD5, PDGFB, PDGFRA, PDK2, PDLIM5, PDLIM7, PDPN, PDX1, PEF1, PELI1, PEMT, PER2, PF4, PF4V1, PFKP, PFN1, PFN4, PGF, PGLYRP1, PGLYRP3, PGM5, PGP, PHYH, PIBF1, PIGN, PIGW, PIGX, PIK3CB, PIK3CG, PIK3R2, PIK3R6, PIM2, PIN1, PITRM1, PITX3, PKD1, PLA2G10, PLA2G1B, PLA2G4A, PLA2G4C, PLAG1, PLCB1, PLCB3, PLCD3, PLCG2, PLD6, PLEK, PLEKHG4, PLN, PLTP, PMAIP1, PML, PNP, POLE3, POLI, POLM, POLR2J, POLR3H, POLR3K, POMC, POTEF, POU4F3, PP2D1, PPARA, PPARG, PPARGC1B, PPIA, PPM1F, PPM1K, PPP1R13L, PPP1R14D, PPP1R3A, PPP1R3B, PPP1R42, PPP1R7, PPP1R9A, PPP3CB, PPP3R1, PPRC1, PRAF2, PRDM1, PRDM14, PRDM6, PRDX6, PREX1, PRICKLE1, PRKAA1, PRKAA2, PRKAB2, PRKAR1B, PRKCA, PRKCG, PRKCI, PRKCZ, PRKD1, PRKDC, PRKN, PRM3, PRMT1, PRMT5, PRNP, PROC, PRODH, PROM1, PROS1, PROX1, PRPF8, PRSS8, PSEN1, PSIP1, PSMA2, PSMA3, PSMA4, PSMA8, PSMB11, PSMB3, PSMC4, PSMD10, PSMD11, PSMD2, PSMD4, PSMD8, PSMD9, PSME2, PSME4, PTCH1, PTGDR2, PTGS2, PTH, PTH1R, PTK2B, PTPDC1, PTPN11, PTPN22, PTPRC, PTPRN, PTPRQ, PTPRT, PUSL1, PYDC1, RAB11B, RAB1B, RAB27A, RAB27B, RAB29, RAB4B, RAC1, RAC3, RAD23B, RAD51C, RADX, RAP1A, RARA, RBBP6, RBFOX2, RBM24, RBMY1B, RBP2, RBP4, RBPMS, RC3H1, REST, RETREG3, RFTN1, RGCC, RHBDD1, RHBDF1, RHOA, RHOC, RHOD, RHOQ, RHOT2, RIMS1, RIOK2, RNF13, RNF144B, RNF146, RNF180, RNF207, ROBO2, ROCK1, ROCK2, RORC, RP1L1, RPGRIP1L, RPL17, RPL28, RPL29, RPL35A, RPP21, RPRD1A, RPS16, RPS3, RPS3A, RPS7, RRM2B, RRP8, RTCB, RTN2, RUVBL2, S100A8, S1PR3, SALL1, SASH3, SATB2, SCGB2A2, SCN7A, SCN8A, SCNM1, SCYL1, SCYL2, SDCBP, SDHAF4, SEC13, SEC14L2, SEC16A, SEC31A, SEL1L, SEMA3C, SEMA3F, SEMA4B, SEMA4D, SEMA6A, SEMA6B, SERP1, SERPINB3, SERPINE1, SERPINF1, SETD4, SETX, SF3A1, SFRP1, SFRP4, SGTA, SH3GLB1, SH3RF2, SH3YL1, SHANK3, SHC1, SHC3, SHH, SHISA2, SHISA6, SHISA9, SHMT2, SHOX2, SIK1, SIRPA, SIRT1, SIRT2, SIX1, SIX4, SKI, SKP1, SLC11A1, SLC12A9, SLC13A1, SLC15A4, SLC16A12, SLC1A1, SLC22A12, SLC25A12, SLC25A4, SLC26A2, SLC26A3, SLC27A3, SLC30A10, SLC30A8, SLC31A1, SLC35H1, SLC36A4, SLC3A2, SLC4A5, SLC5A12, SLC7A2, SLC8A1, SLC8A2, SLC9A1, SLF1, SLN, SMAD3, SMAD4, SMAD5, SMC2, SMG1, SMN2, SMURF1, SNAP47, SNCA, SNF8, SNTA1, SNX1, SNX5, SOCS4, SOCS7, SOD1, SOD2, SOS1, SOX10, SOX11, SPAG5, SPAG8, SPAST, SPATA46, SPIDR, SPINK5, SPINT1, SPON2, SPP1, SPTBN4, SQSTM1, SRC, SRF, SRI, SRSF12, SRSF6, SSH1, SSH2, ST13, STAT6, STC1, STC2, STIM1, STK11, STK25, STK26, STK39, STMN1, STOML2, STT3B, STX10, STX19, STX1A, STX1B, STXBP1, STXBP3, SUCNR1, SUFU, SULT2B1, SUMO1, SUPT5H, SYCP3, SYK, SYT10, SYT11, SYT17, SYT2, SYT4, SYT8, SZT2, TAB1, TACC3, TACR3, TAF7, TAL2, TAMM41, TAS1R2, TBC1D22B, TBL1XR1, TBX2, TBX21, TCF21, TCP1, TCTN3, TDRKH, TEK, TERF1, TERF2IP, TET2, TEX14, TFDP1, TFF3, TFRC, TGFA, TGFB1, TGFB2, TGFB3, TGFBR2, TGFBR3, THBS1, THBS4, THPO, TIE1, TIFA, TIFAB, TIMM10B, TIMP3, TIRAP, TJP2, TKFC, TLK2, TLR6, TLR7, TLR9, TMED10, TMED5, TMEM119, TMEM135, TMEM161A, TMEM165, TMEM201, TMIGD2, TMPRSS11D, TMSB4X, TMTC2, TNF, TNFAIP3, TNFRSF12A, TNFRSF8, TNFSF13B, TNKS2, TOMM5, TOR1AIP2, TP53, TP63, TPR, TRABD2A, TRAF2, TRAF7, TRAM1, TRAPPC1, TRAPPC10, TREM2, TREX1, TRIAP1, TRIM6, TRIM65, TRIM8, TRIP13, TRMT5, TRPC1, TRPM5, TRPV1, TRUB1, TSC1, TSLIG3B, TSR2, TTC19, TTL, TUB, TUBG1, TUBG2, TWF1, TWIST1, TYRO3, UBA6, UBB, UBD, UBQLN1, UBQLN2, UCN, UGT1A8, ULBP2, ULK1, UNC13B, USO1, USP20, USP47, USP7, USP9X, UTS2, VAMP7, VAMP8, VDAC1, VDR, VEGFC, VILL, VIM, VIRMA, VIT, VLDLR, VPS13C, VPS35, VPS37A, VPS37D, VPS4A, VSIR, WAS, WASL, WDHD1, WDR36, WDR45B, WDTC1, WFDC3, WFDC5, WIPF2, WNK3, WNT3A, WNT4, WNT5A, WNT7A, WNT9A, WNT9B, WRAP53, WWP1, WWP2, XDH, XKR9, XRCC5, XRCC6, YTHDC2, ZBTB7B, ZC3H12A, ZDHHC17, ZFP36L1, ZFP91, ZFPM1, ZFYVE27, ZIC3, ZNF335, ZNF365, ZNF568, ZNF580, ZP2, ZPBP2, ZWINT
Column: bt-30-1-98-supple2.xlsx-GO_BP-Unnamed_62

Paper: PMC8724844 (part 34 of 138)
